Paper: PMC13655338
Source: Rummagene, which extracts columns of genes from supplementary tables. Genes are given as human symbols even where the study used another organism, and not in the table's order.

Column: jgo-37-e99-s002.xls-jgo-37-e99-s002-Table_S2_List_of_284_genes_targeted_in_the_QIAseq_targeted_DNA_pro_panel
Genes (61): AXIN2, CBFB, BRIP1, CD79A, CD274, CDC25C, CDH1, CCR4, CBLB, CASP10, CCND2, B2M, ARID1A, CBL, BCR, BCL2, AKT1, BUB1, CDK4, BRCA2, RNF2, BUB1B, CD79B, BIRC3, CDKN2B, CDKN1B, CALR, ATRX, CDKN2A, ATM, BLM, ANKRD26, BRAF, BMPR1A, BRCA1, BCORL1, ALK, ABL2, ABRAXAS1, CDK6, APC, ATR, BTK, ABL1, BARD1, CD38, ARHGAP26, ACVR1, BAX, CBLC, CCNE1, BCL10, CDK12, BCOR, AR, CEBPA, CARD11, ARID1B, BCL6, CCND1, ASXL1

Column: jgo-37-e99-s002.xls-jgo-37-e99-s002-Unnamed_1
Genes (61): ANKRD26, CDK6, CDK4, AKT1, BCL2, BCL10, CDH1, BCR, CD38, BUB1, CDKN2B, BCORL1, BARD1, CBLB, ARHGAP26, BAX, B2M, ACVR1, CCR4, CCND1, BRIP1, BRAF, CCNE1, CDKN2A, CBLC, ATR, CBFB, BRCA1, BRCA2, CDKN1B, CASP10, BIRC3, BLM, BMPR1A, ABRAXAS1, ARID1A, CDC25C, BTK, BCL6, ABL1, CD274, APC, CCND2, ABL2, CEBPA, ATRX, AR, CALR, BAP1, BCOR, CBL, CD79A, CDK12, CD79B, ATM, BUB1B, ARID1B, ASXL1, CARD11, AXIN2, ALK

Column: jgo-37-e99-s002.xls-jgo-37-e99-s002-Unnamed_2
Genes (60): DHX15, DLC1, DICER1, ERG, FLT3, ETV5, ELANE, FOXO1, DNMT3B, CIC, CFTR, FUBP1, EP300, FANCL, FANCE, FANCI, ESR1, GATA2, EGFR, FLCN, FANCM, CHEK2, CXCR4, FANCF, DKC1, GATA3, FANCA, FBXW7, GATA1, CSF3R, FOXL2, DCC, CTNNB1, EPCAM, DDR2, ERBB3, EZH2, DNMT3A, ERCC1, DPYD, CREBBP, CHEK1, EPHB2, ETNK1, ERBB2, DCK, EBF1, FGFR1, ETV1, FGFR2, ETV4, ETV6, FANCD2, FANCC, FANCG, DDX41, FGFR3, CRLF2, FOXA1, CUX1

Column: jgo-37-e99-s002.xls-jgo-37-e99-s002-Unnamed_3
Genes (61): DCC, EPCAM, ETV4, ELANE, FOXL2, DPYD, CTNNB1, FGFR3, FGFR2, EPHB2, CREBBP, DKC1, ERCC1, ETV6, GATA3, EBF1, FANCL, FANCF, DDR2, DHX15, FANCI, GATA2, EGFR, ESR1, DDX41, DICER1, CSF3R, ETNK1, DNMT3B, FANCE, ERBB2, ERG, CXCR4, DCK, FLT3, DNMT3A, CRLF2, CHEK2, CHEK1, CYP2D6, FUBP1, FANCM, CUX1, ETV1, FGFR1, FOXA1, GATA1, FOXO1, DLC1, FANCD2, ERBB3, FANCG, FLCN, EP300, FBXW7, CIC, FANCA, ETV5, FANCC, EZH2, CFTR

Column: jgo-37-e99-s002.xls-jgo-37-e99-s002-Unnamed_4
Genes (60): OPCML, KMT2D, NOTCH1, MTOR, HRAS, MLH1, IKZF1, INO80, KLF6, GNAS, NTRK3, MYCN, MLH3, H3-3A, GNA13, NUP214, H3C2, IDH1, NF2, MPL, MET, MYD88, GLI2, MAD1L1, KDM6A, ARTN, JAK3, MSH3, MAP2K1, KRAS, H1-4, MSH2, IRF1, NRAS, MUTYH, GNB1, KMT2A, KIT, LUC7L2, IKZF3, IL7R, MCC, GEN1, MXI1, NOTCH2, NF1, MRE11, JAK2, MAP3K8, NTRK1, JAK1, MYC, IKZF2, MED12, IDH2, KLF2, NUMA1, NPM1, MDM2, MSH6

Column: jgo-37-e99-s002.xls-jgo-37-e99-s002-Unnamed_5
Genes (61): NTRK3, MYCN, KRAS, GNB1, IL7R, NPM1, H3C2, NUP214, MPL, GLI2, GEN1, MDM2, H3-3A, KLF6, KLF2, GNAS, NRAS, MYD88, KMT2D, MAD1L1, NF2, MYC, JAK3, NBN, IKZF2, OPCML, NOTCH2, MAP3K8, MED12, IKZF3, MCC, IKZF1, MUTYH, MXI1, KIT, INO80, NOTCH1, MRE11, LUC7L2, GNA13, MLH1, IRF1, NUMA1, NF1, MEF2B, MET, KMT2A, JAK1, KDM6A, MSH2, IDH1, MAP2K1, MLH3, MTOR, NTRK1, MSH3, H1-4, HRAS, JAK2, MSH6, IDH2

Column: jgo-37-e99-s002.xls-jgo-37-e99-s002-Unnamed_6
Genes (59): PDGFRA, RB1, SETD2, SAMD9L, PPP2R1A, PPM1D, PIK3CA, PTPN11, RAD51D, SETBP1, PREX2, SF3B1, PMS1, PPP2R1B, PIGA, POLR1A, ROS1, RAD51C, POLE, PTPN12, PMS2, SAMD9, RUNX1, PDGFRB, SH2B3, PIK3R1, RAD51, PTEN, RAD21, RBBP6, PTPRJ, RHOA, SLC67A1, RAD52, PDGFRL, RAD51B, PALB2, RNASE3, RAD54L, RB1CC1, POLD1, PPP2R2A, PTCH1, PIK3R3, PAX5, PRKN, RAD50, RNF43, RAD54B, RPS14, PHF6, RARA, PLCG2, PALLD, PIM1, PTCH2, ROBO2, PICALM, RET

Column: jgo-37-e99-s002.xls-jgo-37-e99-s002-Unnamed_7
Genes (61): RAD54L, RB1, SLC67A1, RAD51B, RARA, PRSS1, RAF1, SAMD9L, RAD52, ROBO2, RNF43, PPP2R2A, RAD51C, PMS1, ROS1, RAD21, SH2B3, PRKN, RAD51, PDGFRB, PIK3R3, RHOA, PALB2, PDGFRL, PRPF8, PMS2, RET, RUNX1, PREX2, PTPN11, SETD2, PLCG2, PIK3CA, RBBP6, PPP2R1A, POLD1, PIM1, PICALM, PPP2R1B, PALLD, PPM1D, SAMD9, PAX5, SETBP1, SF3B1, PIK3R1, RAD51D, PTCH1, RAD50, PHF6, RAD54B, PTPRJ, RB1CC1, PDGFRA, PTPN12, PTEN, POLE, RPA1, PTCH2, RPS14, PIGA

Column: jgo-37-e99-s002.xls-jgo-37-e99-s002-Unnamed_8
Genes (37): STK11, TCF7L2, WT1, ZEB2, SRC, TERT, ZFHX3, TNFAIP3, SOCS1, U2AF1, SPINK1, ZAP70, STAG2, ZRSR2, SMAD4, SPOP, TET2, UGT1A1, SOX9, STAT5B, U2AF2, TGFBR2, SMC1A, TYMS, TP53, TET1, TSC2, SLC29A1, SRP72, SMARCA4, TPSAB1, SUFU, XPO1, SMC3, SRSF2, STAT6, STAT3

Column: jgo-37-e99-s002.xls-jgo-37-e99-s002-Unnamed_9
Genes (39): TNFAIP3, SRP72, SOX9, STAT6, STAT5B, TNFRSF14, TPSAB1, ZFHX3, TSC2, TCF7L2, SPINK1, SRC, TGFBR2, SMC3, U2AF2, TET2, U2AF1, SMAD4, SPOP, TYMS, UGT1A1, TP53, TERT, SMC1A, SRSF2, SUFU, ZRSR2, ZEB2, STAG2, SMARCA4, TET1, ZAP70, STAT3, WT1, SMARCB1, SOCS1, SLC29A1, XPO1, STK11
